Gene lists read by software from the paper's tables and supplementary files (Rummagene). Names were converted to human gene symbols, whatever the organism studied; row order is not kept.

Genes (24): IRF7 TLR2 IL1B CCL5 TLR3 IL4 TLR4 IL13 CCR5 IL6 IFNGR1 VDR IFIH1 TLR9 IL1A TNF JUN CXCL8 IL10 RIGI IFITM3 IRF9 IFNA5 TLR8
Column: main.nxml--Gene
Caption: The introduction of genome-wide association studies (GWAS) revolutionised the field of complex disease genetics,**1**  Genetics variants contributing to respiratory diseaseCytokines, chemokines and receptorsCCR5IL1AIL1BTNFIL4IL8IL10IL13IL6IFNA5RANTESIFNGR1Pattern recognition receptorsTLR3DDX58TLR8TLR4TLR2TLR9IFIH1Transcription factorsIRF7IRF9JUNVDRViral restriction factorsIFITM3

Paper: PMC7658619
